Gene lists read by software from the paper's tables and supplementary files (Rummagene). Names were converted to human gene symbols, whatever the organism studied; row order is not kept.

Genes (14): ADNP ARID1B ATP10A CACNA1C CACNA1H CHD8 GRIN2A PQBP1 PTEN SCN1A SCN2A SEMA5A SETD2 SLC6A8
Column: v1.xml-Table_1-Gene

Paper: PMC4672379
